Paper: PMC11394960
Source: Rummagene, which extracts columns of genes from supplementary tables. Genes are given as human symbols even where the study used another organism, and not in the table's order.

Column: ijms-25-09531.nxml-Table_4-Gene
Genes (7): IRAK1, IL18, TAB2, TLR4, NLRP3, IL6, TRAF6
